Paper: PMC12895683 (part 2 of 2)
Gene lists read by software from the paper's tables and supplementary files (Rummagene). Names were converted to human gene symbols, whatever the organism studied; row order is not kept.

Column: DataSheet4.csv--Located_Gene; DataSheet6.csv--SYMBOL
Genes (497): ABCA5, ACACB, ACIN1, ACLY, ACO1, ACP5, ACSS1, ACSS2, ACTB, ACTG1, ADAM19, ADARB2, ADH5, ADM2, ADORA2B, ADPGK, AGL, AGRN, AHSP, AIF1, AIRIM, AK3, AK4, AK5, AKR1A1, ALAS1, ALDH1B1, ALDH2, ALDH3A2, ALDH3B1, ALDH7A1, ALDH9A1, ALDOB, ALDOC, ALG1L2, AMT, ANG, ANKRD46, ANKZF1, ANXA1, AOC1, ARHGAP15, ARPP19, ATF6, ATP10D, ATP1B2, ATP5F1A, ATP5F1D, AURKA, AURKB, B3GALT6, B3GAT1, B3GAT3, B3GNT3, B4GALT1, B4GALT4, B4GALT7, BCAS4, BEST1, BFSP1, BIK, BPGM, BPNT1, BTN3A1, C1orf105, C2CD2L, CA6, CABIN1, CACNA1H, CALU, CAPN11, CAPN5, CASP2, CASP6, CATSPERB, CBS, CCDC71, CD1B, CD27, CD44, CD70, CD82, CDC45, CDK10, CDON, CFAP70, CHDH, CHEK2, CHPF, CHPF2, CHST12, CHST2, CITED2, CLCN2, CLDN9, CLEC7A, CLIC5, CLN6, CLPB, CMC1, CNNM4, CNTLN, COBL, COG2, COL5A1, COLQ, COPB2, COPZ2, CPLANE2, CREB5, CRIP2, CST7, CTH, CTSG, CUBN, CXCL8, CXCR4, CYB5A, DCAF13, DCAF17, DCXR, DDIT4, DEPP1, DHX35, DHX57, DLAT, DLD, DLST, DNAJC16, DNAL4, DPYSL4, DSC2, ECD, EGLN3, ELF3, EMB, ENO1, ENO2, ENO3, ENO4, EPHB6, EPHX1, ERO1A, EXO5, EXT1, EXT2, EYA2, FAM162A, FAM204A, FAM222B, FBP1, FGF9, FGR, FKBP4, FUT8, GAL3ST1, GALE, GALK1, GALK2, GALM, GAMT, GAPDH, GATM, GCAT, GCK, GCLC, GDPD3, GFAP, GFPT1, GFUS, GIPR, GLCE, GLDC, GLRX, GLS2, GLYCTK, GMPPA, GMPR, GNE, GNMT, GNPDA1, GNPDA2, GOT1, GOT2, GPA33, GPAT3, GPC1, GPD2, GPI, GPR137B, GPR19, GRIN2D, GRK4, GSDMD, GSTP1, GUSB, GYS1, H3C4, HAX1, HDLBP, HIF1A, HK1, HK2, HK3, HKDC1, HS2ST1, HSPA5, HTR6, IDH1, IDH2, IDH3A, IDH3B, IDUA, IER3, IFIT2, IFNG, IGFBP3, IL10RA, IL23A, IL2RA, INO80B, INSL3, IP6K2, IPCEF1, IRAK4, IRF2BP1, IRS2, ISG20, JOSD1, KATNBL1, KHK, KIAA0513, KIF17, KIF2A, KLHL3, KLRB1, KREMEN2, KRT1, KRT5, KRT7, LAMC3, LDHA, LDHAL6A, LDHB, LDHC, LHPP, LIMD1, LIN7B, LONP2, LPAR3, LRFN3, LRRC14, LRRC37A2, MAP3K14, MAP3K20, MAPK8, MAPK8IP2, MARCHF2, MCF2L, MCTP1, MCTP2, MDH1, MDH2, ME1, ME2, MED23, MED24, MERTK, MFGE8, MFSD12, MIF, MNAT1, MPC1, MPC2, MPI, MSH5, MTRF1, MX1, MXI1, MYCT1, NACC1, NANP, NASP, NDC1, NDUFV3, NOL3, NOL8, NPIPA1, NT5E, NUMB, NUP107, NUP133, NUP153, NUP155, NUP160, NUP205, NUP210, NUP214, NUP35, NUP37, NUP42, NUP43, NUP50, NUP54, NUP58, NUP62, NUP85, NUP88, NUP93, NUP98, OGDH, OVGP1, OXCT2, P4HA1, P4HA2, PAK1IP1, PAM, PAXIP1, PCK2, PDHB, PDIA5, PDK2, PEBP1, PES1, PEX19, PFKFB2, PFKFB3, PFKFB4, PFKL, PFKM, PFKP, PGAM1, PGLS, PGM1, PGM2, PGM2L1, PGP, PHGDH, PHKG2, PIGV, PIN1, PKD1, PKP2, PLA2G4C, PLAA, PLCB3, PLK3, PLOD1, PLOD2, PMM2, PNMT, POGLUT1, POLR3K, POM121, POR, PPARG, PPCDC, PPFIA4, PPIA, PPP1R12B, PPP1R13B, PPP1R17, PPP2CA, PPP2CB, PPP2R1A, PPP2R1B, PPP2R5D, PRKAA1, PRPF38B, PRRG4, PSAT1, PSPH, PTGFR, PTPRG, PYGB, PYGL, QSOX1, RAB11FIP1, RAB14, RAE1, RAI1, RALGDS, RANBP2, RARS1, RASL10A, RASSF4, RB1, RBCK1, RNASEL, RNF125, RPE, RPRM, RRAGD, SAP30, SARDH, SDC2, SDC3, SDHA, SDHB, SDHC, SDS, SEC13, SEH1L, SERPINA1, SERPING1, SETBP1, SETD4, SHMT1, SHMT2, SIAH2, SIRPB1, SKIL, SLC16A1, SLC16A10, SLC16A3, SLC16A7, SLC22A14, SLC22A17, SLC25A13, SLC25A4, SLC29A3, SLC2A1, SLC2A3, SLC2A4, SLC2A5, SLC35A3, SLC35F6, SLC37A4, SLC66A3, SLC6A6, SLC7A9, SNX17, SOD1, SOS2, SP140L, SRD5A3, SRR, STAG3, STARD3, STEAP1B, STMN1, SUCLA2, SUCLG1, SUCLG2, SYNE3, TAF1C, TALDO1, TBX6, TCIRG1, TCL1A, TCL1B, TDRD7, TFF3, TG, TGFA, TGFBI, TGFBRAP1, TNS4, TP53, TPBG, TPI1, TPR, TPST1, TRIM52, TRPM6, TSKS, TTLL3, TXLNA, TXN, UGP2, UQCRC1, USF2, USP6NL, VCAN, VEGFA, VLDLR, VPS39, VPS52, WASL, WDR25, WDR91, WNT16, XYLT2, YIPF3, ZCCHC24, ZKSCAN4, ZNF117, ZNF248, ZNF286A, ZNF292, ZNF32, ZNF639, ZNF652, ZNF84, ZNF91, ZSCAN12, ZSWIM1

Column: DataSheet5.csv--probeID; DataSheet5.csv--Gene
Genes (494): ABCA5, ACACB, ACIN1, ACLY, ACO1, ACP5, ACSS1, ACSS2, ACTB, ACTG1, ADAM19, ADARB2, ADH5, ADM2, ADORA2B, ADPGK, AGL, AGRN, AHSP, AIF1, AIRIM, AK3, AK4, AK5, AKR1A1, ALAS1, ALDH1B1, ALDH2, ALDH3A2, ALDH3B1, ALDH7A1, ALDH9A1, ALDOB, ALDOC, ALG1L2, AMT, ANG, ANKRD46, ANKZF1, ANXA1, AOC1, ARHGAP15, ARPP19, ATF6, ATP10D, ATP1B2, ATP5F1A, ATP5F1D, AURKA, AURKB, B3GALT6, B3GAT1, B3GAT3, B3GNT3, B4GALT1, B4GALT4, B4GALT7, BCAS4, BEST1, BFSP1, BIK, BPGM, BPNT1, BTN3A1, C1orf105, C2CD2L, CA6, CABIN1, CACNA1H, CALU, CAPN11, CAPN5, CASP2, CASP6, CATSPERB, CBS, CCDC71, CD1B, CD27, CD44, CD70, CD82, CDC45, CDK10, CDON, CFAP70, CHDH, CHEK2, CHPF, CHPF2, CHST12, CHST2, CITED2, CLCN2, CLDN9, CLEC7A, CLIC5, CLN6, CLPB, CMC1, CNNM4, CNTLN, COBL, COG2, COL5A1, COLQ, COPB2, COPZ2, CPLANE2, CREB5, CRIP2, CST7, CTH, CTSG, CUBN, CXCL8, CXCR4, CYB5A, DCAF13, DCAF17, DCXR, DDIT4, DEPP1, DHX35, DHX57, DLAT, DLD, DLST, DNAJC16, DNAL4, DPYSL4, DSC2, ECD, EGLN3, ELF3, EMB, ENO1, ENO2, ENO3, ENO4, EPHB6, EPHX1, ERO1A, EXO5, EXT1, EXT2, EYA2, FAM162A, FAM204A, FAM222B, FBP1, FGF9, FGR, FKBP4, FUT8, GAL3ST1, GALE, GALK1, GALK2, GALM, GAMT, GAPDH, GATM, GCAT, GCK, GCLC, GDPD3, GFAP, GFPT1, GFUS, GIPR, GLCE, GLDC, GLRX, GLS2, GLYCTK, GMPPA, GMPR, GNE, GNMT, GNPDA1, GNPDA2, GOT1, GOT2, GPA33, GPAT3, GPC1, GPD2, GPI, GPR137B, GPR19, GRIN2D, GRK4, GSDMD, GUSB, GYS1, H3C4, HAX1, HDLBP, HIF1A, HK1, HK2, HK3, HKDC1, HS2ST1, HSPA5, HTR6, IDH1, IDH2, IDH3A, IDH3B, IDUA, IER3, IFIT2, IFNG, IGFBP3, IL10RA, IL23A, IL2RA, INO80B, INSL3, IP6K2, IPCEF1, IRAK4, IRF2BP1, IRS2, ISG20, JOSD1, KATNBL1, KHK, KIAA0513, KIF17, KIF2A, KLHL3, KLRB1, KREMEN2, KRT1, KRT5, KRT7, LAMC3, LDHA, LDHAL6A, LDHB, LDHC, LHPP, LIMD1, LIN7B, LONP2, LPAR3, LRFN3, LRRC14, LRRC37A2, MAP3K14, MAP3K20, MAPK8, MAPK8IP2, MARCHF2, MCF2L, MCTP1, MCTP2, MDH1, MDH2, ME1, ME2, MED23, MED24, MERTK, MFGE8, MFSD12, MIF, MNAT1, MPC1, MPC2, MPI, MSH5, MTRF1, MX1, MXI1, MYCT1, NACC1, NANP, NASP, NDC1, NDUFV3, NOL3, NOL8, NPIPA1, NT5E, NUMB, NUP107, NUP133, NUP153, NUP160, NUP205, NUP210, NUP214, NUP35, NUP37, NUP42, NUP43, NUP50, NUP54, NUP58, NUP62, NUP85, NUP88, NUP93, NUP98, OGDH, OVGP1, OXCT2, P4HA1, P4HA2, PAK1IP1, PAM, PAXIP1, PCK2, PDHB, PDIA5, PDK2, PEBP1, PES1, PEX19, PFKFB2, PFKFB3, PFKFB4, PFKL, PFKM, PFKP, PGAM1, PGLS, PGM1, PGM2, PGM2L1, PGP, PHGDH, PHKG2, PIGV, PIN1, PKD1, PKP2, PLA2G4C, PLAA, PLCB3, PLK3, PLOD1, PLOD2, PMM2, PNMT, POGLUT1, POLR3K, POM121, POR, PPARG, PPCDC, PPFIA4, PPIA, PPP1R12B, PPP1R13B, PPP1R17, PPP2CA, PPP2CB, PPP2R1A, PPP2R1B, PPP2R5D, PRKAA1, PRPF38B, PRRG4, PSAT1, PSPH, PTGFR, PTPRG, PYGB, PYGL, QSOX1, RAB11FIP1, RAB14, RAE1, RAI1, RALGDS, RANBP2, RARS1, RASL10A, RASSF4, RB1, RBCK1, RNASEL, RNF125, RPE, RPRM, RRAGD, SAP30, SARDH, SDC2, SDC3, SDHA, SDHB, SDHC, SDS, SEC13, SEH1L, SERPINA1, SERPING1, SETBP1, SETD4, SHMT1, SHMT2, SIAH2, SIRPB1, SKIL, SLC16A1, SLC16A10, SLC16A3, SLC16A7, SLC22A14, SLC22A17, SLC25A13, SLC25A4, SLC29A3, SLC2A1, SLC2A3, SLC2A4, SLC2A5, SLC35A3, SLC35F6, SLC37A4, SLC66A3, SLC6A6, SLC7A9, SNX17, SOD1, SOS2, SP140L, SRD5A3, SRR, STAG3, STARD3, STEAP1B, STMN1, SUCLA2, SUCLG1, SUCLG2, SYNE3, TAF1C, TALDO1, TBX6, TCIRG1, TCL1A, TCL1B, TDRD7, TFF3, TG, TGFA, TGFBI, TGFBRAP1, TNS4, TP53, TPBG, TPI1, TPR, TPST1, TRIM52, TRPM6, TSKS, TTLL3, TXLNA, TXN, UGP2, UQCRC1, USF2, USP6NL, VCAN, VEGFA, VLDLR, VPS39, VPS52, WASL, WDR25, WDR91, WNT16, XYLT2, YIPF3, ZCCHC24, ZKSCAN4, ZNF248, ZNF286A, ZNF292, ZNF32, ZNF639, ZNF652, ZNF84, ZNF91, ZSCAN12, ZSWIM1

Column: DataSheet5.csv--SYMBOL
Genes (495): ABCA5, ACACB, ACIN1, ACLY, ACO1, ACP5, ACSS1, ACSS2, ACTB, ACTG1, ADAM19, ADARB2, ADH5, ADM2, ADORA2B, ADPGK, AGL, AGRN, AHSP, AIF1, AIRIM, AK3, AK4, AK5, AKR1A1, ALAS1, ALDH1B1, ALDH2, ALDH3A2, ALDH3B1, ALDH7A1, ALDH9A1, ALDOB, ALDOC, ALG1L2, AMT, ANG, ANKRD46, ANKZF1, ANXA1, AOC1, ARHGAP15, ARPP19, ATF6, ATP10D, ATP1B2, ATP5F1A, ATP5F1D, AURKA, AURKB, B3GALT6, B3GAT1, B3GAT3, B3GNT3, B4GALT1, B4GALT4, B4GALT7, BCAS4, BEST1, BFSP1, BIK, BPGM, BPNT1, BTN3A1, C1orf105, C2CD2L, CA6, CABIN1, CACNA1H, CALU, CAPN11, CAPN5, CASP2, CASP6, CATSPERB, CBS, CCDC71, CD1B, CD27, CD44, CD70, CD82, CDC45, CDK10, CDON, CFAP70, CHDH, CHEK2, CHPF, CHPF2, CHST12, CHST2, CITED2, CLCN2, CLDN9, CLEC7A, CLIC5, CLN6, CLPB, CMC1, CNNM4, CNTLN, COBL, COG2, COL5A1, COLQ, COPB2, COPZ2, CPLANE2, CREB5, CRIP2, CST7, CTH, CTSG, CUBN, CXCL8, CXCR4, CYB5A, DCAF13, DCAF17, DCXR, DDIT4, DEPP1, DHX35, DHX57, DLAT, DLD, DLST, DNAJC16, DNAL4, DPYSL4, DSC2, ECD, EGLN3, ELF3, EMB, ENO1, ENO2, ENO3, ENO4, EPHB6, EPHX1, ERO1A, EXO5, EXT1, EXT2, EYA2, FAM162A, FAM204A, FAM222B, FBP1, FGF9, FGR, FKBP4, FUT8, GAL3ST1, GALE, GALK1, GALK2, GALM, GAMT, GAPDH, GATM, GCAT, GCK, GCLC, GDPD3, GFAP, GFPT1, GFUS, GIPR, GLCE, GLDC, GLRX, GLS2, GLYCTK, GMPPA, GMPR, GNE, GNMT, GNPDA1, GNPDA2, GOT1, GOT2, GPA33, GPAT3, GPC1, GPD2, GPI, GPR137B, GPR19, GRIN2D, GRK4, GSDMD, GUSB, GYS1, H3C4, HAX1, HDLBP, HIF1A, HK1, HK2, HK3, HKDC1, HS2ST1, HSPA5, HTR6, IDH1, IDH2, IDH3A, IDH3B, IDUA, IER3, IFIT2, IFNG, IGFBP3, IL10RA, IL23A, IL2RA, INO80B, INSL3, IP6K2, IPCEF1, IRAK4, IRF2BP1, IRS2, ISG20, JOSD1, KATNBL1, KHK, KIAA0513, KIF17, KIF2A, KLHL3, KLRB1, KREMEN2, KRT1, KRT5, KRT7, LAMC3, LDHA, LDHAL6A, LDHB, LDHC, LHPP, LIMD1, LIN7B, LONP2, LPAR3, LRFN3, LRRC14, LRRC37A2, MAP3K14, MAP3K20, MAPK8, MAPK8IP2, MARCHF2, MCF2L, MCTP1, MCTP2, MDH1, MDH2, ME1, ME2, MED23, MED24, MERTK, MFGE8, MFSD12, MIF, MNAT1, MPC1, MPC2, MPI, MSH5, MTRF1, MX1, MXI1, MYCT1, NACC1, NANP, NASP, NDC1, NDUFV3, NOL3, NOL8, NPIPA1, NT5E, NUMB, NUP107, NUP133, NUP153, NUP160, NUP205, NUP210, NUP214, NUP35, NUP37, NUP42, NUP43, NUP50, NUP54, NUP58, NUP62, NUP85, NUP88, NUP93, NUP98, OGDH, OVGP1, OXCT2, P4HA1, P4HA2, PAK1IP1, PAM, PAXIP1, PCK2, PDHB, PDIA5, PDK2, PEBP1, PES1, PEX19, PFKFB2, PFKFB3, PFKFB4, PFKL, PFKM, PFKP, PGAM1, PGLS, PGM1, PGM2, PGM2L1, PGP, PHGDH, PHKG2, PIGV, PIN1, PKD1, PKP2, PLA2G4C, PLAA, PLCB3, PLK3, PLOD1, PLOD2, PMM2, PNMT, POGLUT1, POLR3K, POM121, POR, PPARG, PPCDC, PPFIA4, PPIA, PPP1R12B, PPP1R13B, PPP1R17, PPP2CA, PPP2CB, PPP2R1A, PPP2R1B, PPP2R5D, PRKAA1, PRPF38B, PRRG4, PSAT1, PSPH, PTGFR, PTPRG, PYGB, PYGL, QSOX1, RAB11FIP1, RAB14, RAE1, RAI1, RALGDS, RANBP2, RARS1, RASL10A, RASSF4, RB1, RBCK1, RNASEL, RNF125, RPE, RPRM, RRAGD, SAP30, SARDH, SDC2, SDC3, SDHA, SDHB, SDHC, SDS, SEC13, SEH1L, SERPINA1, SERPING1, SETBP1, SETD4, SHMT1, SHMT2, SIAH2, SIRPB1, SKIL, SLC16A1, SLC16A10, SLC16A3, SLC16A7, SLC22A14, SLC22A17, SLC25A13, SLC25A4, SLC29A3, SLC2A1, SLC2A3, SLC2A4, SLC2A5, SLC35A3, SLC35F6, SLC37A4, SLC66A3, SLC6A6, SLC7A9, SNX17, SOD1, SOS2, SP140L, SRD5A3, SRR, STAG3, STARD3, STEAP1B, STMN1, SUCLA2, SUCLG1, SUCLG2, SYNE3, TAF1C, TALDO1, TBX6, TCIRG1, TCL1A, TCL1B, TDRD7, TFF3, TG, TGFA, TGFBI, TGFBRAP1, TNS4, TP53, TPBG, TPI1, TPR, TPST1, TRIM52, TRPM6, TSKS, TTLL3, TXLNA, TXN, UGP2, UQCRC1, USF2, USP6NL, VCAN, VEGFA, VLDLR, VPS39, VPS52, WASL, WDR25, WDR91, WNT16, XYLT2, YIPF3, ZCCHC24, ZKSCAN4, ZNF117, ZNF248, ZNF286A, ZNF292, ZNF32, ZNF639, ZNF652, ZNF84, ZNF91, ZSCAN12, ZSWIM1

Column: DataSheet7.csv--probeID
Genes (131): ACP5, ADH1A, ADH1B, ADH1C, ADH4, ADH5, ADH6, ADH7, ADM2, AGAP2, AGRN, AIF1, AKR1A1, ALDH2, ALDH3A1, ALDH3B1, ALDOB, ALDOC, ANG, ANGPTL4, ANXA1, AOC1, ATP1B2, B3GALT6, B3GAT3, B4GALT1, B4GALT2, B4GALT7, BPNT1, CA6, CDON, CHST12, CHST4, CLIC5, CPB2, CST2, CST7, CX3CL1, CYB5A, DCXR, DLD, DSC2, EFS, ENO2, ENO3, EPHB6, F2, FAM162A, FBP1, FBP2, FGF9, FGR, FH, FKBP4, FUT3, FUT8, G6PD, GAPDH, GATM, GCKR, GLCE, GLRX, GMPR, GNMT, GNPDA1, GPC1, GPC3, GPD1, GSTP1, GUSB, HK2, IDH1, IDUA, IER3, IGFBP3, IL13RA1, IL2RA, INSL5, IRAK4, KLRB1, KRT1, KRT5, LCT, LDHA, LDHB, LDHC, MAPK8, MATN4, MCF2L, MDH1, MDK, MET, MFGE8, MIF, MX1, NFASC, NT5E, P4HB, PAM, PC, PDIA5, PDK2, PEBP1, PFKM, PGLS, PGM1, PGM2, PGP, PKLR, PKP2, PLOD2, PMM2, POGLUT1, POR, PSAT1, PYGL, RPE, S100A14, SERPINA1, SERPINA4, SERPING1, SHMT1, SIRPB1, STC1, TCL1A, TFF3, TGFBI, TPST1, TYRO3, UGP2, VEGFA

Column: DataSheet8.csv--probeID; DataSheet8.csv--ENSEMBL; DataSheet9.csv--probeID; DataSheet9.csv--ENSEMBL
Genes (128): ACP5, ADH1A, ADH1B, ADH1C, ADH4, ADH5, ADH6, ADH7, ADM2, AGAP2, AGRN, AIF1, AKR1A1, ALDH2, ALDH3A1, ALDH3B1, ALDOB, ALDOC, ANG, ANGPTL4, ANXA1, AOC1, ATP1B2, B3GALT6, B3GAT3, B4GALT1, B4GALT2, B4GALT7, BPNT1, CA6, CDON, CHST12, CHST4, CLIC5, CPB2, CST2, CST7, CX3CL1, CYB5A, DCXR, DLD, DSC2, EFS, ENO2, ENO3, EPHB6, F2, FAM162A, FBP1, FBP2, FGF9, FGR, FH, FKBP4, FUT3, FUT8, GAPDH, GATM, GCKR, GLCE, GLRX, GMPR, GNMT, GNPDA1, GPC1, GPD1, GSTP1, GUSB, HK2, IDH1, IDUA, IER3, IGFBP3, IL2RA, INSL5, IRAK4, KLRB1, KRT1, KRT5, LCT, LDHA, LDHB, LDHC, MAPK8, MATN4, MCF2L, MDH1, MDK, MET, MFGE8, MIF, MX1, NFASC, NT5E, P4HB, PAM, PC, PDIA5, PDK2, PEBP1, PFKM, PGLS, PGM1, PGM2, PGP, PKLR, PKP2, PLOD2, PMM2, POGLUT1, POR, PSAT1, PYGL, RPE, S100A14, SERPINA1, SERPINA4, SERPING1, SHMT1, SIRPB1, STC1, TCL1A, TFF3, TGFBI, TPST1, TYRO3, UGP2, VEGFA

Column: DataSheet10.csv--Expo_Gene
Genes (363): ACACB, ACLY, ACO1, ACP5, ACSS1, ACSS2, ACTB, ACTG1, ADAM19, ADARB2, ADH5, ADORA2B, ADPGK, AGL, AGRN, AHSP, AIF1, AK5, AKR1A1, ALAS1, ALDH1B1, ALDH2, ALDH3A2, ALDH3B1, ALDH7A1, ALDH9A1, ALDOB, ALDOC, AMT, ANG, ANKRD46, ARHGAP15, ATF6, ATP10D, ATP1B2, B3GALT6, B3GAT1, B3GNT3, B4GALT1, B4GALT4, B4GALT7, BCAS4, BEST1, BFSP1, BIK, BPGM, BTN3A1, C1orf105, C2CD2L, CA6, CABIN1, CACNA1H, CALU, CAPN11, CAPN5, CASP2, CATSPERB, CBS, CCDC71, CD27, CD44, CD70, CD82, CDK10, CDON, CHDH, CHPF2, CHST12, CHST2, CITED2, CLCN2, CLDN9, CLIC5, CLN6, CLPB, CMC1, COBL, COG2, COL5A1, COLQ, COPB2, COPZ2, CREB5, CRIP2, CST7, CTSG, CUBN, CYB5A, DCAF17, DCXR, DDIT4, DHX35, DLAT, DLD, DPYSL4, EGLN3, ELF3, EMB, ENO1, ENO2, ENO3, EPHB6, EPHX1, EXT1, EXT2, EYA2, FAM162A, FBP1, FGR, FUT8, GAL3ST1, GALE, GALK1, GALK2, GALM, GAMT, GAPDH, GATM, GCAT, GCK, GDPD3, GFAP, GFPT1, GIPR, GLDC, GLRX, GLS2, GMPPA, GMPR, GNE, GNMT, GNPDA1, GOT2, GPA33, GPC1, GPD2, GPR137B, GPR19, GRIN2D, GRK4, GSDMD, GSTP1, GUSB, GYS1, HDLBP, HK1, HK2, HK3, HKDC1, HSPA5, HTR6, IDH1, IDH3A, IDH3B, IDUA, IER3, IGFBP3, IL10RA, IL23A, IL2RA, INSL3, IP6K2, IPCEF1, IRAK4, IRF2BP1, IRS2, ISG20, JOSD1, KHK, KIAA0513, KIF17, KIF2A, KLHL3, KREMEN2, KRT1, KRT5, KRT7, LAMC3, LDHA, LDHAL6A, LDHB, LDHC, LHPP, LIMD1, LIN7B, LONP2, LPAR3, LRFN3, LRRC14, MAP3K14, MAPK8, MAPK8IP2, MCF2L, MCTP1, MCTP2, MDH2, ME1, ME2, MED24, MERTK, MFGE8, MIF, MSH5, MX1, MXI1, NACC1, NANP, NDUFV3, NOL3, NOL8, NT5E, NUP107, NUP133, NUP155, NUP160, NUP205, NUP210, NUP214, NUP35, NUP50, NUP54, NUP62, NUP85, NUP93, NUP98, OGDH, OVGP1, P4HA1, P4HA2, PAM, PCK2, PDHB, PDIA5, PDK2, PES1, PFKFB2, PFKFB3, PFKFB4, PFKL, PFKP, PGAM1, PGLS, PGM1, PGM2, PGP, PHGDH, PKD1, PKP2, PLA2G4C, PLCB3, PLK3, PLOD1, PLOD2, PMM2, PNMT, POLR3K, POR, PPARG, PPCDC, PPFIA4, PPIA, PPP1R13B, PPP2CA, PPP2CB, PPP2R1A, PPP2R1B, PSAT1, PTGFR, PTPRG, PYGB, PYGL, QSOX1, RAB11FIP1, RAE1, RAI1, RALGDS, RASL10A, RASSF4, RB1, RBCK1, RNASEL, RNF125, RPRM, RRAGD, SARDH, SDC2, SDC3, SDHA, SDHB, SDHC, SDS, SEC13, SEH1L, SERPINA1, SERPING1, SETBP1, SETD4, SHMT1, SIRPB1, SKIL, SLC16A10, SLC16A3, SLC22A14, SLC22A17, SLC25A13, SLC29A3, SLC2A1, SLC2A4, SLC2A5, SLC35A3, SLC37A4, SLC6A6, SLC7A9, SNX17, SOS2, SP140L, SRD5A3, SRR, STAG3, STARD3, SUCLA2, SUCLG1, SUCLG2, TAF1C, TALDO1, TBX6, TCIRG1, TCL1A, TCL1B, TDRD7, TG, TGFA, TGFBI, TGFBRAP1, TNS4, TP53, TPBG, TPI1, TPST1, TRIM52, TRPM6, TSKS, TTLL3, UGP2, UQCRC1, USF2, USP6NL, VCAN, VLDLR, VPS52, WASL, WDR25, WDR91, WNT16, XYLT2, YIPF3, ZCCHC24, ZKSCAN4, ZNF117, ZNF292, ZNF639, ZNF652, ZSCAN12

Column: DataSheet10.csv--Outco_ID; DataSheet10.csv--Outco_Gene
Genes (362): ACACB, ACLY, ACO1, ACP5, ACSS1, ACSS2, ACTB, ACTG1, ADAM19, ADARB2, ADH5, ADORA2B, ADPGK, AGL, AGRN, AHSP, AIF1, AK5, AKR1A1, ALAS1, ALDH1B1, ALDH2, ALDH3A2, ALDH3B1, ALDH7A1, ALDH9A1, ALDOB, ALDOC, AMT, ANG, ANKRD46, ARHGAP15, ATF6, ATP10D, ATP1B2, B3GALT6, B3GAT1, B3GNT3, B4GALT1, B4GALT4, B4GALT7, BCAS4, BEST1, BFSP1, BIK, BPGM, BTN3A1, C1orf105, C2CD2L, CA6, CABIN1, CACNA1H, CALU, CAPN11, CAPN5, CASP2, CATSPERB, CBS, CCDC71, CD27, CD44, CD70, CD82, CDK10, CDON, CHDH, CHPF2, CHST12, CHST2, CITED2, CLCN2, CLDN9, CLIC5, CLN6, CLPB, CMC1, COBL, COG2, COL5A1, COLQ, COPB2, COPZ2, CREB5, CRIP2, CST7, CTSG, CUBN, CYB5A, DCAF17, DCXR, DDIT4, DHX35, DLAT, DLD, DPYSL4, EGLN3, ELF3, EMB, ENO1, ENO2, ENO3, EPHB6, EPHX1, EXT1, EXT2, EYA2, FAM162A, FBP1, FGR, FUT8, GAL3ST1, GALE, GALK1, GALK2, GALM, GAMT, GAPDH, GATM, GCAT, GCK, GDPD3, GFAP, GFPT1, GIPR, GLDC, GLRX, GLS2, GMPPA, GMPR, GNE, GNMT, GNPDA1, GOT2, GPA33, GPC1, GPD2, GPR137B, GPR19, GRIN2D, GRK4, GSDMD, GSTP1, GUSB, GYS1, HDLBP, HK1, HK2, HK3, HKDC1, HSPA5, HTR6, IDH1, IDH3A, IDH3B, IDUA, IER3, IGFBP3, IL10RA, IL23A, IL2RA, INSL3, IP6K2, IPCEF1, IRAK4, IRF2BP1, IRS2, ISG20, JOSD1, KHK, KIAA0513, KIF17, KIF2A, KLHL3, KREMEN2, KRT1, KRT5, KRT7, LAMC3, LDHA, LDHAL6A, LDHB, LDHC, LHPP, LIMD1, LIN7B, LONP2, LPAR3, LRFN3, LRRC14, MAP3K14, MAPK8, MAPK8IP2, MCF2L, MCTP1, MCTP2, MDH2, ME1, ME2, MED24, MERTK, MFGE8, MIF, MSH5, MX1, MXI1, NACC1, NANP, NDUFV3, NOL3, NOL8, NT5E, NUP107, NUP133, NUP155, NUP160, NUP205, NUP210, NUP214, NUP35, NUP50, NUP54, NUP62, NUP85, NUP93, NUP98, OGDH, OVGP1, P4HA1, P4HA2, PAM, PCK2, PDHB, PDIA5, PDK2, PES1, PFKFB2, PFKFB3, PFKFB4, PFKL, PFKP, PGAM1, PGLS, PGM1, PGM2, PGP, PHGDH, PKD1, PKP2, PLA2G4C, PLCB3, PLK3, PLOD1, PLOD2, PMM2, PNMT, POLR3K, POR, PPARG, PPCDC, PPFIA4, PPIA, PPP1R13B, PPP2CA, PPP2CB, PPP2R1A, PPP2R1B, PSAT1, PTGFR, PTPRG, PYGB, PYGL, QSOX1, RAB11FIP1, RAE1, RAI1, RALGDS, RASL10A, RASSF4, RB1, RBCK1, RNASEL, RNF125, RPRM, RRAGD, SARDH, SDC2, SDC3, SDHA, SDHB, SDHC, SDS, SEC13, SEH1L, SERPINA1, SERPING1, SETBP1, SETD4, SHMT1, SIRPB1, SKIL, SLC16A10, SLC16A3, SLC22A14, SLC22A17, SLC25A13, SLC29A3, SLC2A1, SLC2A4, SLC2A5, SLC35A3, SLC37A4, SLC6A6, SLC7A9, SNX17, SOS2, SP140L, SRD5A3, SRR, STAG3, STARD3, SUCLA2, SUCLG1, SUCLG2, TAF1C, TALDO1, TBX6, TCIRG1, TCL1A, TCL1B, TDRD7, TG, TGFA, TGFBI, TGFBRAP1, TNS4, TP53, TPBG, TPI1, TPST1, TRIM52, TRPM6, TSKS, TTLL3, UGP2, UQCRC1, USF2, USP6NL, VCAN, VLDLR, VPS52, WASL, WDR25, WDR91, WNT16, XYLT2, YIPF3, ZCCHC24, ZKSCAN4, ZNF292, ZNF639, ZNF652, ZSCAN12

Column: Table1.xls-Sheet1-FinnGen_R12_RA_Cohort_eQTLs_-_GWAS_SMR_Analysis_Results; Table1.xls-Sheet1-Unnamed_1
Genes (11): CHEK2, CXCL8, DNAL4, GDPD3, JOSD1, NUMB, PKP2, PNMT, SLC2A4, SLC66A3, STAG3
